Paper: PMC12809681
Source: Rummagene, which extracts columns of genes from supplementary tables. Genes are given as human symbols even where the study used another organism, and not in the table's order.

Column: main.nxml-Table_2-Bacteria_1
Genes (7): RPS20, RPS19, RPS17, RPS18, RPS15, RPS16, RPS13
